Paper: PMC5065770
Source: Rummagene, which extracts columns of genes from supplementary tables. Genes are given as human symbols even where the study used another organism, and not in the table's order.

Column: v1.xml-Table_1-A427
Genes (10): PAK2 RPS6KA1 MAPK3 RPS6KA3 EPHA7 BRAF MAP2K1 RAF1 MAP2K4 EPHA2
